Paper: PMC10615743
Source: Rummagene, which extracts columns of genes from supplementary tables. Genes are given as human symbols even where the study used another organism, and not in the table's order.

Column: 41380_2023_2067_MOESM2_ESM.xlsx-Sheet1-Gene
Caption: Supplementary Table 1
Genes (22): C9orf72, MAOA, FMR1, COMT, FKBP5, NR3C1, SLC6A4, OXT, AKT1, SKA2, TPPP, HTR3A, BDNF, NCAPH2, OXTR, SLC6A3, DRD2, CACNA1C, TESC, SLC6A2, PPM1G, MORC1
